Paper: PMC7256087
Source: Rummagene, which extracts columns of genes from supplementary tables. Genes are given as human symbols even where the study used another organism, and not in the table's order.

Column: 11060_2020_3461_MOESM3_ESM.xlsx-Line_514-Symbol; 11060_2020_3461_MOESM3_ESM.xlsx-Line_315-Symbol
Caption: Supplementary file 3 (XLSX 24 kb)
Genes (89): ACTB, APEX1, APEX2, ATM, ATP23, ATR, ATXN3, B2M, BRCA1, BRCA2, BRIP1, CCNH, CCNO, CDK7, DDB1, DDB2, DMC1, ERCC1, ERCC2, ERCC3, ERCC4, ERCC5, ERCC6, ERCC8, EXO1, FEN1, GAPDH, HPRT1, LIG1, LIG3, LIG4, MGMT, MLH1, MLH3, MMS19, MPG, MRE11, MSH2, MSH3, MSH4, MSH5, MSH6, MUTYH, NEIL1, NEIL2, NEIL3, NTHL1, OGG1, PARP1, PARP2, PARP3, PMS1, PMS2, PNKP, POLB, POLD3, POLL, PRKDC, RAD18, RAD21, RAD23A, RAD23B, RAD50, RAD51, RAD51B, RAD51C, RAD51D, RAD52, RAD54L, RFC1, RPA1, RPA3, RPLP0, SLK, SMUG1, TDG, TOP3A, TOP3B, TREX1, UNG, XAB2, XPA, XPC, XRCC1, XRCC2, XRCC3, XRCC4, XRCC5, XRCC6

Column: 11060_2020_3461_MOESM4_ESM.xlsx-OPOSSUM_analysis-TF
Caption: Supplementary file 4 (XLSX 24 kb)
Genes (63): ARID3A, CEBPA, CREB1, CTCF, E2F1, EBF1, ELF5, ELK1, ELK4, ESR1, ESR2, FEV, FOXA1, FOXD1, FOXF2, FOXI1, FOXO3, GABPA, HINFP, HLF, HNF1A, HNF1B, HNF4A, HOXA5, INSM1, IRF1, IRF2, JUN, MAX, MEF2A, NFATC2, NFE2L2, NFIL3, NFKB1, NFYA, NHLH1, NKX3-1, NR2F1, NR3C1, NR4A2, PBX1, PLAG1, PPARG, REL, RELA, REST, RREB1, RUNX1, SOX9, SP1, SPI1, SPIB, SRF, SRY, STAT1, TBP, TBXT, TEAD1, TP53, USF1, YY1, ZEB1, ZNF354C
